Source: Rummagene, which extracts columns of genes from supplementary tables. Genes are given as human symbols even where the study used another organism, and not in the table's order.

Genes (9): BCL2 CD274 FOXP3 IL10 IL17A MIF MMP9 SNAI1 VIM
Column: cancers-16-02496.nxml-Table_10-Marker

Paper: PMC11275153
